Paper: PMC4912803
Gene lists read by software from the paper's tables and supplementary files (Rummagene). Names were converted to human gene symbols, whatever the organism studied; row order is not kept.

Column: 12955_2016_Article_494.nxml--Unnamed_0
Caption: includes factor loadings after rotation (pattern matrix), and inter-correlations of factors are in Table **4**  Correlation Matrix of Rotated FactorsF1F2F3F4F5F6F7
Genes (5): ATP5PF, F2, F3, F5, F7
